Paper: PMC5605719
Gene lists read by software from the paper's tables and supplementary files (Rummagene). Names were converted to human gene symbols, whatever the organism studied; row order is not kept.

Column: main.nxml--Mitochondrial_genes_encoding_proteins
Caption: proteins in the respiratory chain, as well as two mitochondrial rRNAs and 22 tRNAs (**Table 1**)  The 13 mitochondrial genes encoding respiratory proteins in the electron transport chainGene nameMT-ND1MT-ND2MT-ND3MT-ND4ND4LMT-ND5MT-ND6MT-CYBMT-CO1MT-CO2MT-CO3MT-ATP6ATP8
Genes (13): MT-ATP6 MT-ATP8 MT-CO1 MT-CO2 MT-CO3 MT-CYB MT-ND1 MT-ND2 MT-ND3 MT-ND4 MT-ND4L MT-ND5 MT-ND6
